Paper: PMC12057883
Source: Rummagene, which extracts columns of genes from supplementary tables. Genes are given as human symbols even where the study used another organism, and not in the table's order.

Column: pone.0321509.s003.pdf-0-Unnamed_5
Genes (7): FGA, F3, F12, C1S, FGG, C7, F7

Column: pone.0321509.s003.pdf-1-Gene_name
Genes (6): MDM2, IL2RB, IL23A, PRKCA, IL20RB, PRKCSH
